Paper: PMC5161530
Source: Rummagene, which extracts columns of genes from supplementary tables. Genes are given as human symbols even where the study used another organism, and not in the table's order.

Column: mmc4.xlsx-68variants_shared_at_gene_level-Gene
Caption: two UFMs that would obviously impair the silencing machinery (Figure S4A; Tables S2 and **S3**)  Table S3. List of Polymorphisms Affecting the Same Gene in Two UFMs and Absent in FXS
Genes (37): LRRC61, GLI3, APOB, PRSS48, ALPK1, HOPX, SON, APOBEC3H, LLGL2, CIMIP6, DMGDH, ART3, FMO2, RNF224, MYO18B, CIMIP2A, TRMT1L, CSNK1A1L, YLPM1, PRRC2A, ANKRD31, POU6F2, SLK, CLTCL1, PJA2, TACC2, H1-6, SUN1, DDX18, REPIN1, KDM4C, SRPK1, FTCD, MAP3K6, TMPRSS2, CUL4A, USP8

Column: mmc4.xlsx-68variants_shared_at_gene_level-HGNC
Caption: two UFMs that would obviously impair the silencing machinery (Figure S4A; Tables S2 and **S3**)  Table S3. List of Polymorphisms Affecting the Same Gene in Two UFMs and Absent in FXS
Genes (39): ART3, H1-6, KDM4C, TACC2, PRSS48, SON, APOB, SLK, SUN1, POU6F2, YLPM1, CLTCL1, LRRC61, REPIN1, TRMT1L, ANKRD31, PGBDF, MYO18B, RNF224, TMPRSS2, FTCD, GLI3, HOPX, DDX18, PJA2, PRRC2A, HEATR9, CSNK1A1L, SRPK1, CIMIP6, DMGDH, LLGL2, CIMIP2A, ALPK1, APOBEC3H, CUL4A, USP8, MAP3K6, FMO2

Column: mmc3.xlsx-2607_candidte_genes-Alias
Caption: common to the two UFMs that would obviously impair the silencing machinery (Figure S4A; **Tables S2**)  Table S2. List of Candidate Genes Analyzed by Exome Sequencing
Genes (165): CCDC6, CIITA, KAT6B, SRSF3, RING1, KAT8, WRAP73, DCAF4L2, FAS, DCAF7, HELQ, ACSL6, JADE3, JKAMP, DCAF4L1, MORF4L1, TRDMT1, FOXA1, HDLBP, ARHGEF28, POC1A, SUV39H2, DAW1, SLX1A, TADA1, DCAF6, KDM7A, PLEC, L3MBTL1, JADE1, KRT73, AREL1, ARHGAP26, SEPTIN5, TUBB, RABEP1, KMT2C, WDR83, PALB2, DCAF12L1, FCRL4, UBR5, AGO2, PRMT9, MLLT11, GJD4, TRD, MYCL, UBR4, KMT5B, CDC73, APEX2, SDHAF2, CENPC, TMLHE, PIPOX, KDM6B, FAAP24, NABP2, MMACHC, SUV39H1, ACKR3, KMT2E, ASH1L, SETDB1, DPH7, BRCA2, CEBPB, MSL3, FAAP20, DCAF10, TYW5, CMTR1, EXOC4, AMER1, APEX1, UAP1, ZBTB38, AFF1, TCF3, DCAF8L1, AFF3, MORF4L2, DCAF4, DCAF12, SMARCD1, OARD1, NSD3, SUPT16H, CARF, ZBTB14, THYN1, CLP1, HSP90AB1, TCF4, ZNF106, YBX3, WDR45B, AHCY, MLST8, CXXC4, KMT5C, TBC1D31, XBP1, KDM8, TADA3, DIMT1, KNOP1, SPECC1, ZMYM4, RHOH, DCAF5, ZBTB21, CEBPA, PTCH1, CNBP, WDR82, CCNB1IP1, RAD51C, TRIM24, APOBEC3D, JADE2, SMARCD2, ERC1, ABI1, ZNF384, CCNL1, DCAF12L2, SMARCD3, SMARCA4, FBXO10, DCAF8L2, ACAP1, NUTM1, MMAA, DCAF13, TADA2A, KAT6A, FOXO3, XIRP1, NTHL1, MAP2, NELFA, DCAF11, CHL1, KDM6A, KNL1, KDM3B, POC1B, FCRL5, CHEK2, MAD2L2, PAGR1, SETDB2, KANSL1, MNX1, SLX1B, DCAF8, GSE1, MUTYH, CRTC1, CRTC2, KDSR, MAGEE1, NCAPH
